Paper: PMC6755242
Gene lists read by software from the paper's tables and supplementary files (Rummagene). Names were converted to human gene symbols, whatever the organism studied; row order is not kept.

Column: mmr-20-04-3075.nxml--Gene_symbol
Caption: The top 10 most up- and downregulated genes are shown in Tables II and **III**  Top 10 downregulated genes in osteosarcomaKRTAP1-5DKK1STC2TFPI2PTX3RGS4NPR3DSPLTBP2VGLL3
Genes (10): TFPI2 KRTAP1-5 PTX3 DSP RGS4 LTBP2 NPR3 DKK1 VGLL3 STC2
